Paper: PMC12588554
Source: Rummagene, which extracts columns of genes from supplementary tables. Genes are given as human symbols even where the study used another organism, and not in the table's order.

Column: IJC-158-243-s003.xlsx-3_List_of_target_mRNAs-Genesymbol
Genes (152): AAK1, ABHD2, ACBD5, ADCY9, AKAP11, ALG9, ANKRD33B, APBB2, ARF1, ARHGAP12, ARHGAP35, ARID4B, ATP8A2, ATXN1, BCL2, BMPR2, BNIP2, BTBD7, BTG2, C2orf69, C5orf24, C6orf120, CABLES1, CCNE2, CCSER2, CHIC1, CHST1, CREB1, CRLS1, DDAH1, DDHD1, DDX3X, DENND11, DNAJC27, DORIP1, DSC2, E2F2, EEA1, EGFR, EGLN3, EIF4G2, EIF5A2, EMSY, ENPP5, ENTPD4, EPHA7, EVI5, EZH1, FBXL3, FBXO31, FBXO48, FBXW7, FNIP1, FOXJ3, FRS2, GID4, GJC1, GNB5, GOLGA3, HEG1, IDE, IQSEC1, IRF1, ITGB8, JAK1, KIAA0513, KIF16B, KLHL15, KMT5A, LDLR, LHFPL2, MARCHF6, MECP2, MITF, MKRN1, MYLIP, NAA30, NDEL1, NFIB, NIBAN1, NKIRAS1, NRIP3, NSMAF, NUFIP2, OXR1, PCMTD1, PDZD8, PER2, PGM2L1, PHC3, PIGH, PIK3R3, PIP5K1C, PKD2, PKNOX1, POLQ, POLR3G, PPM1L, PPP1R3B, PPP6C, PRRG1, PRRG4, PTPN4, PURA, RAB11FIP1, RAB5B, RACGAP1, RAP2C, RBFOX2, RCC2, REST, RGMB, RGS3, RND3, RNF4, RORA, RPS6KA5, RSBN1, RSPRY1, RYK, SAMD8, SCAMP5, SERTAD3, SGTB, SH3BP5, SLC25A15, SLC25A32, SLC29A2, SOWAHC, SPRYD4, STYX, SUCO, TADA2B, TCF4, TENT4A, TENT5C, TFRC, TMEM168, TMF1, TPRG1L, TRMT13, TTPAL, TUSC2, UBXN2A, VPS26A, WDR37, XIAP, YIPF4, YOD1, ZBTB7A, ZNF805, ZNFX1
